Gene lists read by software from the paper's tables and supplementary files (Rummagene). Names were converted to human gene symbols, whatever the organism studied; row order is not kept.

Genes (653): AASDH, ABHD4, ABI1, ACADSB, ADGRG5, ADNP, ADRM1, AFG3L2, AGPAT2, AGPAT3, AIG1, AIRIM, AKIRIN1, AKR7A2, ALG12, ALG9, ALKBH4, ANGPTL6, ANKFY1, ANKLE1, ANKRD46, ANKS1A, APBB1, APBB1IP, APH1B, APOBEC3C, APOBEC3H, APRT, ARAP1, ARF5, ARHGAP30, ARID4A, ARL2BP, ARPP19, ARRDC5, ASCC1, ASGR1, ASH1L, ATAD2, ATF3, ATF7IP2, ATG101, ATG12, ATM, ATP13A2, ATP2A2, ATP6V0E1, ATXN1L, AUH, AURKC, B3GALT6, B3GNT8, B9D2, BAD, BAZ2A, BBS7, BBS9, BCCIP, BCL7B, BCO2, BICD1, BLCAP, BLZF1, BOP1, BRD9, BRI3, BRMS1, BRPF1, BST1, BTBD9, BTN3A3, C1QBP, C2CD3, C2CD4D, C6orf120, C8orf82, CAMSAP1, CANT1, CAP1, CARS1, CASD1, CBFA2T3, CBL, CBX5, CCAR2, CCDC88B, CCDC88C, CCNDBP1, CD2BP2, CD38, CD53, CD63, CDC34, CDK19, CEBPE, CENPQ, CEP68, CEP95, CERS2, CFAP70, CHCHD5, CHFR, CHMP3, CLDND1, CLEC1B, CLIC1, CNDP2, CNEP1R1, CNIH3, COPB2, COPS9, COQ10B, COX14, CREBZF, CREG1, CRNKL1, CRYGS, CSE1L, CSF3R, CSK, CSNK1G2, CTDP1, CTSZ, CTU1, CUL5, CUL9, CXCL1, CYBA, CYRIB, DCAF4, DCAF4L1, DCP2, DCTN2, DCTN6, DDX18, DDX21, DDX41, DESI2, DLST, DNAJB1, DNAJC16, DNPEP, DNTTIP1, DNTTIP2, DOT1L, DPY30, DVL1, DYNC1LI2, DYRK2, E2F4, EDEM2, EDEM3, EEF1D, EEF2, EFR3A, EIF3I, ELOVL5, ENTPD6, EPC2, EPDR1, ERAL1, ERCC6, ERCC8, ERP27, ETV6, EVI2B, EXOC5, EXT1, FAM120B, FAM131A, FAM161A, FAM234B, FAM76B, FAM78A, FASTKD4, FAU, FBF1, FBRS, FBXL12, FBXL15, FBXL5, FHDC1, FIGNL1, FKBP8, FKRP, FMNL1, FXYD7, G2E3, GATA3, GATAD2B, GBE1, GCN1, GDPD3, GGA3, GGT7, GID8, GLT1D1, GLYR1, GMDS, GMPPA, GNAQ, GOLGA5, GPR107, GPX4, GRB2, GRK2, GRK6, GRPEL2, GRWD1, GTF2E1, GTPBP1, HAPSTR1, HCFC1R1, HDAC3, HEATR5B, HELB, HEXD, HGS, HINFP, HIRIP3, HLX, HMBS, HNRNPAB, HNRNPF, HNRNPH1, HNRNPK, HNRNPR, HPF1, HS3ST3B1, HSD17B11, HSDL2, IARS2, IFNGR2, IK, IKZF4, IL10RB, ILKAP, INCENP, INO80D, INTS11, IPO13, IRF2, IRF2BP1, IRF7, ITGAL, ITGB2, ITPKB, JKAMP, JMJD8, JOSD2, JPH4, JPT2, KATNAL1, KDELR1, KDM2B, KHSRP, KIAA0513, KIAA1191, KIF22, KIF5A, KLF2, KLHDC2, KMT2E, KRT10, KTN1, KY, L3MBTL2, LAMP1, LASP1, LBH, LIG1, LINGO3, LMBRD2, LNPEP, LOC728743, LRCH3, LRP10, LRRC58, LRRC59, LRRC61, LSM10, LSM3, LXN, LY96, MAP2K2, MARCHF7, MARK2, MBLAC2, MBP, MBTPS1, MCTP2, MED13L, MEGF9, METTL15, MFAP1, MFSD2B, MIDN, MIEF1, MIEF2, MIER1, MLKL, MMP9, MOB1A, MOB2, MON2, MOSPD3, MPDU1, MRPL45, MRPS12, MSRB1, MTCH1, MTFR1L, MTHFS, MTRFR, MVD, MXD1, MYCBP2, MYO18A, NAALADL1, NCAPH2, NCBP1, NCBP2AS2, NCOA2, NDUFA3, NDUFAF1, NDUFAF3, NDUFB1, NDUFB10, NEDD8-MDP1, NEK7, NEK9, NEURL4, NFKBIB, NFKBIL1, NFX1, NHERF2, NIN, NIPBL, NIT1, NKTR, NLRC4, NMNAT1, NOLC1, NOP14, NR1D1, NTAQ1, NUDC, NUDT1, NUP210, NUP88, OAZ3, OLFML2B, OPLAH, OS9, OSTC, OSTF1, OTUB1, OVGP1, P2RY14, P4HB, PAFAH1B2, PAXIP1, PCNX4, PCSK4, PELI1, PES1, PEX12, PEX2, PFKFB4, PGD, PHF20, PHTF2, PIGF, PIGO, PIGT, PIGZ, PIP4P1, PLAA, PLIN5, PLXNA1, PNISR, PNO1, PODNL1, POGLUT2, POLD1, POLR1H, POLR2F, POLR3A, POLR3E, POM121C, POU2F1, PPIG, PPM1D, PPP1R14B, PPP1R15B, PPP1R2, PPP2R1A, PPP4R3B, PREPL, PRKAB1, PROSER3, PRPF39, PRR22, PRRT3, PSMA4, PSMD1, PSMD2, PSMD3, PSMD4, PSMG2, PTDSS1, PTGES3, PTP4A2, PUM1, PUM2, PUSL1, PYGL, R3HDM2, RAB11B, RAB1A, RAB22A, RAB27A, RAB4A, RAB8A, RAD23B, RAD51B, RANBP6, RASA2, RASA3, RASSF2, RASSF7, RAVER1, RBM17, RBM22, RBM47, RCC2, RCHY1, RECQL4, REL, REST, REXO2, RHOC, RHOG, RIC8A, RINT1, RNASEL, RNF112, RNF130, RNF141, RNF181, RNF25, RNMT, ROM1, ROMO1, ROPN1L, RPAP1, RPL18A, RPL24, RPL7A, RPS19BP1, RPS27L, RPS5, RPS6KA1, RSBN1L, RSRC2, RTP4, S100A4, SAFB, SALL2, SAP30L, SART3, SCAF4, SCAF8, SCAMP1, SDCBP, SDE2, SEC31A, SELENON, SERHL2, SERTAD3, SF3B3, SFR1, SFXN2, SGTA, SH2B2, SIN3A, SKI, SLC12A6, SLC15A4, SLC25A19, SLC25A25, SLC25A3, SLC27A1, SLC35G2, SLC37A1, SLC3A2, SLC41A1, SLC4A2, SLC60A1, SLC6A16, SLIRP, SMARCA5, SMARCB1, SMARCC1, SMC3, SMCHD1, SMIM14, SND1, SNRPB2, SNRPD1, SNRPE, SNUPN, SNX27, SNX33, SNX4, SOAT2, SP140, SP3, SPC24, SPCS1, SPI1, SPPL2B, SPRTN, SPRYD3, SPSB3, SQSTM1, SRP54, SRPRA, SRRM1, SRSF9, SS18L2, STAP2, STK16, STOML2, STRN3, STT3B, STUB1, STX10, STX16, STYX, SUGP2, SYCP3, SZRD1, TAB1, TADA3, TAF1D, TAF2, TAGAP, TASOR, TAX1BP3, TBC1D14, TBC1D8, TCF12, TECR, TEX29, THAP7, THRAP3, TIMMDC1, TMBIM6, TMCO6, TMEM218, TMEM79, TMEM81, TMF1, TNFRSF10A, TNFRSF14, TOP2B, TOP3A, TPI1, TPP1, TPRN, TRAF3, TRAPPC2L, TRIAP1, TRIB1, TRIM22, TRIM52, TRIM73, TRMT13, TRMT61A, TRMU, TSC2, TSPYL4, TSSC4, TSSK6, TTC4, TTYH3, TUBGCP4, TUSC2, TXNRD2, TYROBP, UBE2K, UBE2L3, UBE2O, UBIAD1, UBQLN1, UBTD2, UNC45A, UQCC2, UQCC4, USP15, USP16, VAMP5, VCP, VMA22, VPS11, VPS18, VPS39, VPS4B, VTI1A, WDR24, XKR8, YJU2, YLPM1, ZBTB17, ZBTB20, ZBTB34, ZC3H18, ZDHHC21, ZEB2, ZFAND6, ZFP1, ZFP36, ZFPL1, ZFYVE1, ZGPAT, ZMYM2, ZNF124, ZNF175, ZNF234, ZNF260, ZNF280D, ZNF33A, ZNF354B, ZNF384, ZNF446, ZNF493, ZNF527, ZNF529, ZNF609, ZNF684, ZNF7, ZNF701, ZNF740, ZNF778, ZNF793, ZNF813, ZNF837, ZNFX1, ZSCAN16, ZSCAN32, ZSWIM4, ZXDC
Column: 43856_2026_1804_MOESM4_ESM.xlsx-Table_S8-Unnamed_3

Genes (659): ABCA10, ABCA3, ABCB8, ABHD17A, ABHD4, ABI3, ACAP3, ACOX1, ACP5, ACTN1, ACTN4, ACTR1A, ADAM9, ADARB1, ADCY7, ADD1, ADGRE3, ADGRG3, ADK, AGAP3, AGPAT2, AGRN, AIF1, ALDH5A1, ALOX5, ALPK1, ANAPC1, ANKRD10, ANKRD22, ANXA5, ANXA6, AP5B1, AP5Z1, APAF1, APBB1IP, APBB3, APOL3, APOLTP, APRT, AQP9, ARAP1, ARHGAP45, ARHGAP9, ARID3A, ARID4B, ARL15, ARPC5L, ASAH1, ASH1L, ATAD2B, ATE1, ATF7IP2, ATG13, ATG16L1, ATOSA, ATP2A3, ATP5F1A, ATP5MC3, ATP5PD, ATP6V0B, AVL9, B4GALT7, BAG6, BAZ1A, BBC3, BBLN, BCL11B, BCL2, BIN3, BLVRB, BRD10, BRD2, BTBD2, BTG1, BUD31, C1QTNF12, C1orf122, C5AR1, CAMKK2, CAPG, CAPN10, CAPNS1, CARHSP1, CASP1, CASP7, CASP8AP2, CCDC88A, CCRL2, CCT3, CCZ1B, CD2, CD2BP2, CD300A, CD46, CD53, CD63, CDK11B, CDKN2D, CEBPE, CEBPZ, CENATAC, CEPT1, CERS5, CFLAR, CHD1, CHMP7, CHN2, CLEC12A, CLEC12B, CMTM6, CNBP, CNDP2, CNEP1R1, CNN2, CNOT3, CNOT7, CNPY3, COPA, COPB1, COPRS, COX4I1, COX5B, CPNE3, CPSF1, CRLF3, CRTC2, CSNK1G2, CTSB, CTSS, CTSZ, CUX1, CWC22, CYBA, CYLD, CYP4F3, CYRIB, CYTH1, DAD1, DAZAP2, DCHS1, DDB1, DDRGK1, DDX41, DDX49, DDX59, DEF8, DEGS1, DEK, DENND2D, DHRS4, DHX34, DHX9, DMAC2, DNAJC13, DNAJC16, DOCK5, DOCK8, DPM1, DPY30, DTX3L, DUSP1, DUT, DYNLT1, DYSF, EDEM2, EIF1B, EIF2AK1, EIF3K, EIF3M, EIF4E2, ELL, ELOB, ELOF1, ELP1, EMC6, EME2, ENTPD5, EPN1, ERI3, ESS2, EVI2B, EXOC6, FAAP100, FAM161B, FAM20A, FAM32A, FBRSL1, FBXL16, FBXO44, FCER1G, FCER2, FCGRT, FCHSD2, FGD2, FGFBP3, FGFRL1, FOXN3, FOXO1, FOXO3, FPR2, FRYL, FTH1, FTL, GAA, GABARAPL1, GABPA, GBP3, GGCT, GHDC, GIMAP2, GIMAP7, GIPC1, GNAI3, GNL1, GNPTG, GNS, GPATCH8, GPR146, GPR155, GRK2, GRPEL2, GRWD1, GSDMD, H2AX, HAPSTR1, HBQ1, HCAR3, HDDC3, HECA, HERC4, HGD, HMGN1, HP, HPSE, HS1BP3, HSPBAP1, HSPBP1, HYAL3, IDH1, IFNAR2-IL10RB, IKBKE, IL10RB, IL12RB1, IL17RA, ING1, INPP5E, INPP5K, INTS1, IQCN, IQGAP1, IRAK3, IRF5, ISG20, ITGB2, ITK, ITPR1, JAK3, JPT1, KAT2B, KATNB1, KBTBD2, KDSR, KEL, KIDINS220, KISS1R, KLF16, KLF7, KLHL36, KPNB1, KRT72, KSR1, KXD1, L3MBTL2, LACTB2, LAG3, LAMTOR1, LAMTOR2, LDLRAP1, LEF1, LGALS8, LILRB3, LIMK2, LIPC, LPAR2, LPIN2, LRP10, LRRC37B, LRSAM1, LSM4, LTB, LTB4R, LTN1, LYN, LYPLA2, LYRM7, LYST, LYZ, MAEA, MANBA, MAP2K2, MAPK11, MAPK14, MAPK3, MAPKAPK2, MAST3, MBOAT7, MEAF6, MEAK7, MED29, MEFV, MEGF9, MFAP3, MGRN1, MMP24OS, MMP25, MMS19, MNMIP1, MOB1A, MOB3A, MPPE1, MPST, MPV17, MRFAP1L1, MROH6, MRPL17, MRPL4, MRPL44, MRPL54, MRPL55, MRPS21, MSL1, MTA1, MTMR3, MTOR, MTRR, MTURN, MYO5A, MYSM1, NADK, NAGK, NARS1, NCF2, NCLN, NCSTN, NDUFB7, NDUFS2, NDUFS7, NEDD9, NELFB, NEURL4, NFKBIB, NHERF1, NHLH1, NIN, NINJ1, NKG7, NLRC4, NLRC5, NLRP12, NMRAL1, NOC4L, NOP10, NSUN2, NTAN1, NTN5, NUBP2, NUMB, NUP214, OBSCN, ODF2, OGFR, OR4D1, ORMDL2, OSBPL11, OSER1, OTUB1, PADI2, PANK4, PARP1, PCID2, PDLIM2, PDLIM7, PEAK3, PGAM1, PGAP6, PIANP, PIEZO1, PIK3C2B, PKD1, PLEKHA2, PLPBP, PLSCR1, PLXDC2, PML, PNMA1, PNPLA2, PNPLA6, PNRC2, POC1B, POLI, POLR1A, POLR2L, POLRMT, POU5F1, POU6F1, PPM1F, PPP1R12C, PPP1R15A, PPP1R16A, PPP1R3B, PPP2R3C, PRDX3, PRELID3B, PREPL, PRKCQ, PRMT1, PSMB9, PSMG2, PSMG4, PTBP1, PTBP3, PTCD3, PTPN6, PYGL, RAB11B, RAB11FIP3, RAB21, RAB27A, RAB29, RAB31, RAB5B, RAF1, RALY, RAP1B, RAPGEF3, RBPMS2, RCN2, RCOR1, RDH14, RESF1, RETREG3, REX1BD, REXO1, RFNG, RGL2, RGS19, RHBDF2, RHOG, RHOH, RIN1, RIPK2, RIT1, RMDN3, RNF123, RNF181, RNF213, RNH1, RNPS1, RPAP1, RPL18A, RPL21, RPL36AL, RPL37, RPL7A, RPS11, RPS28, RPS6KA1, RPS6KA2, RPS6KA4, RTCA, RUBCN, RUBCNL, RXRB, S100A12, S100A6, S1PR1, S1PR4, SACK1F, SAMD14, SAMTOR, SART1, SAT2, SBF1, SCAI, SCAMP2, SDCBP, SEC23IP, SELENOM, SELENOO, SERINC1, SERPINB6, SERPINB9, SERPING1, SF3A2, SF3B6, SH2B2, SH3BP2, SH3YL1, SHOC2, SIPA1, SIRT2, SLC15A3, SLC15A4, SLC22A4, SLC25A1, SLC25A28, SLC25A44, SLC26A8, SLC2A1, SLC31A2, SLC35E3, SLC38A12, SLC39A4, SLC39A7, SLC52A2, SLC68A1, SLC6A6, SLC71A2, SLC7A6OS, SLFN11, SLFN5, SMAD3, SMCR8, SMG1, SMG5, SMIM24, SMURF1, SNRNP35, SNRPA, SNX20, SOD2, SORL1, SP110, SPAG7, SPAST, SPATA32, SPG21, SPINT1, SPRTN, SRA1, SREBF1, SRPK2, SSR2, ST6GALNAC2, STK10, STX4, STX5, SULT1A4, SUN1, SYMPK, SYNGR2, TACC3, TADA2B, TADA3, TAF1B, TAFA2, TASOR, TASOR2, TBC1D1, TBC1D17, TBC1D22A, TBC1D7, TCIRG1, TCP11L2, TELO2, TENT4A, TFIP11, TFPT, TGM1, THAP1, THEMIS2, THYN1, TIMP2, TLR1, TM9SF2, TM9SF4, TMC6, TMEM131L, TMEM154, TMEM218, TMEM225B, TMEM71, TNFRSF10A, TNFRSF14, TNNI2, TPM3, TRABD2A, TRAPPC2L, TREM1, TREML4, TRIM21, TRIM22, TRIM65, TRIM8, TRPM2, TRPV2, TSGA10IP, TSLIG3C, TSPO, TTC17, TUBA4A, UBAP1, UBE2D3, UBE2L6, UBE2M, UBIAD1, UBTD1, UBXN2B, URB2, USF1, VASP, VAV1, VHL, VPS13B, VPS13D, VPS18, VPS26A, VPS37C, VPS4A, VPS72, VSIR, WASHC4, WBP4, WDR1, WDR18, WDR26, WDR6, WDR83, WDR86, WDR91, WFIKKN1, WIPI2, WTAP, ZBTB14, ZC3H7A, ZFAND3, ZFAND5, ZGLP1, ZNF107, ZNF154, ZNF18, ZNF277, ZNF280D, ZNF283, ZNF384, ZNF414, ZNF428, ZNF516, ZNF586, ZNF710, ZNF736, ZNF785, ZNF787, ZNF814, ZNF83, ZNF865, ZNFX1, ZSWIM8, ZYX
Column: 43856_2026_1804_MOESM4_ESM.xlsx-Table_S15-Unnamed_7

Paper: PMC13785617
